Source: Rummagene, which extracts columns of genes from supplementary tables. Genes are given as human symbols even where the study used another organism, and not in the table's order.

Genes (328): ACAP1 ACP1 ACTB ACTBL2 ACTG1 ACTR3 AFG3L2 AHSG ALPL ANAPC7 ARIH1 ARPC4 ASS1 ATP5F1A ATP5F1B BRIX1 C1orf35 C8orf33 CALM1 CAPZA1 CAPZB CBX3 CCDC86 CDC27 CDK3 CEBPZ CEP57 CFL1 CHD9 CHTOP CKAP2L CLIP1 CMAS COPA CORO1C CPS1 CSDE1 DBN1 DCLRE1A DDX17 DDX21 DDX5 DDX54 DDX56 DIPK1A DNAJA2 DNAJC21 DOT1L DSP DSTN EBNA1BP2 EEF1B2 EEF1D EEF1G EEF2 EIF2S1 EIF4A3 EIF4B EIF6 ERH FAM120A FAU FHOD1 FLII FLNA FRMD4B FTSJ3 GAPDH GNL3 GORAB GRN GTSE1 H1-0 H1-10 H1-2 H1-3 H1-4 H1-5 H4C1 HNRNPA0 HNRNPA1 HNRNPA2B1 HNRNPA3 HNRNPC HNRNPD HNRNPDL HNRNPF HNRNPH1 HNRNPL HNRNPM HNRNPU HNRNPUL2 HOXB4 HP1BP3 HRNR HSP90AB1 HSPA5 HSPA8 HSPA9 HSPB1 HSPD1 HSPE1 IMMP2L IMPDH2 IRF6 IVNS1ABP IWS1 JUP KANK2 KHDRBS1 KIF20B KIFC1 KNOP1 KPNA2 KPRP KRT1 KRT10 KRT17 KRT2 KRT28 KRT5 KRT7 KRT8 KRT9 LARP1 LBX1 LGALS1 LIMA1 LIMCH1 LMNA LRRFIP2 LUC7L2 LUC7L3 MACF1 MACO1 MACROH2A1 MAP3K20 MAP4 MAP7D1 MATR3 MDC1 METAP1 MKI67 MLLT10 MLLT6 MPG MPRIP MYH10 MYH14 MYH4 MYH9 MYL6 MYL9 MYO18A MYO1B NAT1 NCBP3 NDEL1 NELFB NELFE NEXN NKTR NME4 NOL10 NOLC1 NONO NOP2 NPM1 NSUN2 PAF1 PALLD PARP1 PATZ1 PCDH9 PDE3A PER1 PGAM5 PHB2 PHGDH PKM PLEC PNMA2 POLDIP3 POM121 POM121C PPAN PPFIBP1 PPIA PPIG PPP1R12A PRAG1 PRDX1 PRP4K PRPF38B PSMD1 PTP4A3 PUM2 RAN RBM15 RMND1 RP9 RPL10 RPL11 RPL12 RPL13 RPL14 RPL15 RPL17 RPL18 RPL18A RPL19 RPL21 RPL22 RPL23 RPL23A RPL24 RPL26 RPL26L1 RPL27 RPL27A RPL28 RPL29 RPL3 RPL30 RPL31 RPL32 RPL34 RPL35 RPL36 RPL36A RPL37A RPL38 RPL4 RPL5 RPL6 RPL7 RPL7A RPL8 RPL9 RPLP1 RPLP2 RPN1 RPS11 RPS12 RPS13 RPS14 RPS17 RPS19 RPS2 RPS20 RPS21 RPS23 RPS24 RPS28 RPS29 RPS3 RPS3A RPS4X RPS6 RPS7 RPS8 RPS9 RRP12 RRP15 RSL1D1 S100A10 SCAF1 SDR16C5 SEMA3C SENP3 SERBP1 SERPINH1 SFPQ SHC4 SLC25A11 SLC25A6 SLTM SNUPN SPECC1L SPZ1 SQSTM1 SREK1IP1 SRP14 SRP19 SRPK2 SRRM2 SRSF1 SRSF10 SRSF3 SRSF7 SRSF9 STIP1 STOX2 SUCLG1 SUPT16H TAGLN2 TCOF1 TECR TICRR TKT TMEM176B TMOD3 TPM1 TPM2 TPM3 TPM4 TRIM21 TRIM28 TUBB6 TUBB8 TUFM TWF1 VIM VKORC1 XRCC5 XRCC6 YBX1 YME1L1 YWHAQ ZC3H13 ZC3HAV1 ZNF106 ZNF445 ZNF521 ZNF556 ZNF561 ZNF598 ZRANB2
Column: jciinsight-11-188629-s019.xlsx-Table_2_SRSF3_Co-ip_proteins-Gene_names

Genes (326): ACAP1 ACP1 ACTB ACTBL2 ACTG1 ACTR3 AFG3L2 AHSG ALPL ANAPC7 ARIH1 ARPC4 ASS1 ATP5F1A ATP5F1B BRIX1 C1orf35 CALM1 CAPZA1 CAPZB CBX3 CCDC86 CDC27 CDK3 CEBPZ CEP57 CFL1 CHD9 CHTOP CKAP2L CLIP1 CMAS COPA CORO1C CPS1 CSDE1 DBN1 DCLRE1A DDX17 DDX21 DDX5 DDX54 DDX56 DIPK1A DNAJA2 DNAJC21 DOT1L DSP DSTN EBNA1BP2 EEF1B2 EEF1D EEF1G EEF2 EIF2S1 EIF4A3 EIF4B EIF6 ERH FAM120A FAU FHOD1 FLII FLNA FRMD4B FTSJ3 GAPDH GNL3 GORAB GRN GTSE1 H1-0 H1-10 H1-2 H1-3 H1-4 H1-5 H4C1 HNRNPA0 HNRNPA1 HNRNPA2B1 HNRNPA3 HNRNPC HNRNPD HNRNPDL HNRNPF HNRNPH1 HNRNPL HNRNPM HNRNPU HNRNPUL2 HOXB4 HP1BP3 HRNR HSP90AB1 HSPA5 HSPA8 HSPA9 HSPB1 HSPD1 HSPE1 IMMP2L IMPDH2 IRF6 IVNS1ABP IWS1 JUP KANK2 KHDRBS1 KIF20B KIFC1 KNOP1 KPNA2 KPRP KRT1 KRT10 KRT17 KRT2 KRT28 KRT5 KRT7 KRT8 KRT9 LARP1 LBX1 LGALS1 LIMA1 LIMCH1 LMNA LRRFIP2 LUC7L2 LUC7L3 MACF1 MACO1 MACROH2A1 MAP3K20 MAP4 MAP7D1 MATR3 MDC1 METAP1 MKI67 MLLT10 MLLT6 MPG MPRIP MYH10 MYH14 MYH4 MYH9 MYL6 MYL9 MYO18A MYO1B NAT1 NDEL1 NELFB NELFE NEXN NKTR NME4 NOL10 NOLC1 NONO NOP2 NPM1 NSUN2 PAF1 PALLD PARP1 PATZ1 PCDH9 PDE3A PER1 PGAM5 PHB2 PHGDH PKM PLEC PNMA2 POLDIP3 POM121 POM121C PPAN PPFIBP1 PPIA PPIG PPP1R12A PRAG1 PRDX1 PRP4K PRPF38B PSMD1 PTP4A3 PUM2 RAN RBM15 RMND1 RP9 RPL10 RPL11 RPL12 RPL13 RPL14 RPL15 RPL17 RPL18 RPL18A RPL19 RPL21 RPL22 RPL23 RPL23A RPL24 RPL26 RPL26L1 RPL27 RPL27A RPL28 RPL29 RPL3 RPL30 RPL31 RPL32 RPL34 RPL35 RPL36 RPL36A RPL37A RPL38 RPL4 RPL5 RPL6 RPL7 RPL7A RPL8 RPL9 RPLP1 RPLP2 RPN1 RPS11 RPS12 RPS13 RPS14 RPS17 RPS19 RPS2 RPS20 RPS21 RPS23 RPS24 RPS28 RPS29 RPS3 RPS3A RPS4X RPS6 RPS7 RPS8 RPS9 RRP12 RRP15 RSL1D1 S100A10 SCAF1 SDR16C5 SEMA3C SENP3 SERBP1 SERPINH1 SFPQ SHC4 SLC25A11 SLC25A6 SLTM SNUPN SPECC1L SPZ1 SQSTM1 SREK1IP1 SRP14 SRP19 SRPK2 SRRM2 SRSF1 SRSF10 SRSF3 SRSF7 SRSF9 STIP1 STOX2 SUCLG1 SUPT16H TAGLN2 TCOF1 TECR TICRR TKT TMEM176B TMOD3 TPM1 TPM2 TPM3 TPM4 TRIM21 TRIM28 TUBB6 TUBB8 TUFM TWF1 VIM VKORC1 XRCC5 XRCC6 YBX1 YME1L1 YWHAQ ZC3H13 ZC3HAV1 ZNF106 ZNF445 ZNF521 ZNF556 ZNF561 ZNF598 ZRANB2
Column: jciinsight-11-188629-s019.xlsx-Table_2_SRSF3_Co-ip_proteins-CrapOME_Input

Genes (324): ACAP1 ACP1 ACTB ACTBL2 ACTG1 ACTR3 AFG3L2 AHSG ALPL ANAPC7 ARIH1 ARPC4 ASS1 ATP5F1A ATP5F1B BRIX1 C1orf35 CALM1 CAPZA1 CAPZB CBX3 CCDC86 CDC27 CDK3 CEBPZ CEP57 CFL1 CHD9 CHTOP CKAP2L CLIP1 CMAS COPA CORO1C CPS1 CSDE1 DBN1 DCLRE1A DDX17 DDX21 DDX5 DDX54 DDX56 DIPK1A DNAJA2 DNAJC21 DOT1L DSP DSTN EBNA1BP2 EEF1B2 EEF1D EEF1G EEF2 EIF2S1 EIF4A3 EIF4B EIF6 ERH FAM120A FAU FHOD1 FLII FLNA FRMD4B FTSJ3 GAPDH GNL3 GORAB GRN GTSE1 H1-0 H1-10 H1-2 H1-3 H1-4 H1-5 H4C1 HNRNPA0 HNRNPA1 HNRNPA2B1 HNRNPA3 HNRNPC HNRNPD HNRNPDL HNRNPF HNRNPH1 HNRNPL HNRNPM HNRNPU HNRNPUL2 HOXB4 HP1BP3 HRNR HSP90AB1 HSPA5 HSPA8 HSPA9 HSPB1 HSPD1 HSPE1 IMMP2L IMPDH2 IRF6 IVNS1ABP IWS1 JUP KANK2 KHDRBS1 KIF20B KIFC1 KNOP1 KPNA2 KPRP KRT1 KRT10 KRT17 KRT2 KRT28 KRT5 KRT7 KRT8 KRT9 LARP1 LBX1 LGALS1 LIMA1 LIMCH1 LMNA LRRFIP2 LUC7L2 LUC7L3 MACF1 MACO1 MACROH2A1 MAP4 MAP7D1 MATR3 MDC1 METAP1 MKI67 MLLT10 MLLT6 MPG MPRIP MYH10 MYH14 MYH4 MYH9 MYL6 MYL9 MYO18A MYO1B NAT1 NDEL1 NELFB NELFE NEXN NKTR NME4 NOL10 NOLC1 NONO NOP2 NPM1 NSUN2 PAF1 PALLD PARP1 PATZ1 PCDH9 PDE3A PER1 PGAM5 PHB2 PHGDH PKM PLEC PNMA2 POLDIP3 POM121 POM121C PPAN PPFIBP1 PPIA PPIG PPP1R12A PRDX1 PRP4K PRPF38B PSMD1 PTP4A3 PUM2 RAN RBM15 RMND1 RP9 RPL10 RPL11 RPL12 RPL13 RPL14 RPL15 RPL17 RPL18 RPL18A RPL19 RPL21 RPL22 RPL23 RPL23A RPL24 RPL26 RPL26L1 RPL27 RPL27A RPL28 RPL29 RPL3 RPL30 RPL31 RPL32 RPL34 RPL35 RPL36 RPL36A RPL37A RPL38 RPL4 RPL5 RPL6 RPL7 RPL7A RPL8 RPL9 RPLP1 RPLP2 RPN1 RPS11 RPS12 RPS13 RPS14 RPS17 RPS19 RPS2 RPS20 RPS21 RPS23 RPS24 RPS28 RPS29 RPS3 RPS3A RPS4X RPS6 RPS7 RPS8 RPS9 RRP12 RRP15 RSL1D1 S100A10 SCAF1 SDR16C5 SEMA3C SENP3 SERBP1 SERPINH1 SFPQ SHC4 SLC25A11 SLC25A6 SLTM SNUPN SPECC1L SPZ1 SQSTM1 SREK1IP1 SRP14 SRP19 SRPK2 SRRM2 SRSF1 SRSF10 SRSF3 SRSF7 SRSF9 STIP1 STOX2 SUCLG1 SUPT16H TAGLN2 TCOF1 TECR TICRR TKT TMEM176B TMOD3 TPM1 TPM2 TPM3 TPM4 TRIM21 TRIM28 TUBB6 TUBB8 TUFM TWF1 VIM VKORC1 XRCC5 XRCC6 YBX1 YME1L1 YWHAQ ZC3H13 ZC3HAV1 ZNF106 ZNF445 ZNF521 ZNF556 ZNF561 ZNF598 ZRANB2
Column: jciinsight-11-188629-s019.xlsx-Table_2_SRSF3_Co-ip_proteins-Mapped_Gene_Symbol

Paper: PMC12890501
